Paper: PMC12551863 (part 1 of 2)
Source: Rummagene, which extracts columns of genes from supplementary tables. Genes are given as human symbols even where the study used another organism, and not in the table's order.

Column: ppat.1013615.s011.xlsx-Supplementary_Tab2-Unnamed_1
Genes (1088): QDPR, ATP2B4, TKFC, TOP1, MYH7, GAPDH, DDX1, ARPC5, PDZK1, CBX3, PICALM, ARG2, WDR1, H1-2, ACADVL, NOP56, BCKDHA, AHNAK, EIF3L, IMMT, EMC3, DDOST, DDX3X, EPS8L2, FLNA, FLOT1, ACAD9, SRSF3, DST, ACTB, ABCB6, MTCH2, PCBP1, CALM3, SSB, HNRNPDL, CHTOP, LMNA, MYOF, KDELR1, MAGI3, SURF4, FLOT2, LAD1, COPS5, HMGB2, HNRNPA3, EWSR1, KDM4A, NSFL1C, MYL12A, IARS2, RPL7A, WDR3, BCAT2, ABCB7, YWHAE, HIGD1A, PPIF, TKT, GSTO1, ADK, ITGB1, EEF1B2, PPP1R12A, HSPG2, EEF2, RPL24, PPP1R21, RPL3, EPHX1, EZR, TPM1, GTPBP4, OAT, STOML2, WDR36, LSR, HTATSF1, IDH1, NAP1L4, PSIP1, YWHAB, IVD, FAABTP, ATP5PB, GNL2, SND1, SART3, SDHB, TAGLN2, AHNAK2, RPS2, TRIM28, SURF6, HADHA, PDCD6IP, RPS18, NOP53, PHLDB2, LIMA1, DMXL1, NDUFAF7, RNF126, SMC1A, EHHADH, IQGAP1, ATP6V1A, ENO1, PDLIM1, SAR1B, GCLM, CANX, NDUFB10, RPL18, RETSAT, TRNT1, HADH, APEX1, ACLY, RPL4, HNRNPUL2, NIPSNAP1, RPS12, OXSM, PHB1, NDUFS8, FARSA, MRPS23, SEC22B, DDX17, PYCR2, PBXIP1, ATP5IF1, TSLIG2, RPS13, SUMO2, DDX18, SNRPD2, RPL15, RPS20, ZNF207, XPO1, H1-10, RAB5A, RPL8, MTHFD1, LGALS3, SSH1, MINK1, CCT7, RPL9, SCFD1, RBPMS, RTRAF, C1QBP, IFIT5, TPI1, ANXA6, CFL2, TOP2B, NIPSNAP2, FARP1, AGXT2, DCX, AARS2, ATP5PO, RPL32, PRDX2, DSP, HSPB1, TMSB10, ARF6, HSD17B10, EIF2AK2, SAMM50, EIF4H, DCTN2, PCK2, STT3A, ABHD11, TRAP1, MATR3, LGALS1, FAM120A, RTCB, NDUFS3, PCBP2, PMPCB, LDHA, BDH1, RPL10L, XPO5, NDRG1, MTPN, TBL2, ACAA2, ESRP1, ARHGDIA, RPF2, TXNDC17, BUB3, NIFK, MAPK1, TARS2, RPL21, COPB1, PALMD, DYNLT5, GDI2, PES1, MYBBP1A, MMUT, IDH2, RPS5, USO1, OLA1, IARS1, TIMM44, PDHA1, BCKDK, FASN, YTHDF3, SUGT1, RBMXL1, H3-3A, EIF3F, EIF4EBP1, NOC2L, RPL10A, COA3, RHOA, H1-3, ENAH, PGAM2, ILK, ATP5PD, LONP1, PRDX4, RPL27A, KPNA2, TAF15, DDX21, GLRX5, SRSF6, MT-ATP6, BRAF, ANXA8, THBS1, MTHFD1L, RO60, PLEC, TARDBP, LETM1, ACTA1, ACO1, TENM1, LARP1, RPA1, DHRS1, SLC25A3, MCM3, FUS, RNPEP, CYB5R3, EIF2S1, PDLIM5, MCAT, LRPPRC, ETFA, SET, DAO, CARS2, ABCC3, RPS19, HSPA9, THRAP3, NAT10, ALDOB, CGNL1, MT-CO3, HARS2, HSP90B1, LUC7L, CTNND1, STT3B, SERPINH1, DNM3, HNRNPM, CRAT, TUBB, PHB2, CNBP, DBNL, AP3B1, VCP, GOPC, YWHAQ, S100A6, NHERF1, TUBA1A, SRSF1, COX6C, VDAC2, LASP1, CRIP2, YWHAZ, PRDX1, EIF3A, PRPF8, RPS17, MTRFR, ST13, SOD2, CLTA, AK3, EPN3, GALK1, ACSF2, NOP58, TIAL1, RAB10, PDCD6, MGST3, H2AC12, CNDP2, RPN2, PABPC4, SFPQ, HK1, LAMC1, TMED10, CDC42, DDX6, XRN2, RPS16, PDCD11, ACOX1, CYC1, TMED2, CEP192, GNB2, MYO5C, GARS1, EIF5A2, RPL31, MYO6, PARP1, ATP2A2, SRP72, PYGM, S100A2, UFM1, ETFB, ACTR2, HMGCL, RPL5, DDIAS, TMOD3, PCMT1, EIF3H, WDR82, ATP13A1, REXO5, ADAR, TRA2B, S100A5, VARS1, RAB11B, RPS14, SLC25A12, FKBP8, SORBS2, EEF1A1, TFAM, ACACB, RPLP2, MRPS2, RPS26, NUMA1, ECI2, RPL28, CNOT1, MYLK, ABAT, PIK3AP1, DDO, UQCRFS1, GSTP1, SRP19, GFPT1, ACO2, AP2B1, EEF1D, RPL7, HNRNPD, BCAP31, RPL36, NNT, RRP1, DDX27, POLDIP2, DYNLL2, REXO4, ME2, ELMO2, HNRNPAB, DDX39B, JUP, VDAC3, MTX2, EEF1G, PTBP1, SYNM, TPD52, HMGN2, G3BP1, COL4A1, SNRPB, NAXD, PCBP3, RPL18A, H3C14, ALDH18A1, MYADM, FARSB, CPSF6, CAST, SDHA, AQP1, CHMP4B, CHCHD3, RBM39, RER1, VIL1, CMPK1, ATP6V1E1, GNL3, TLN1, PSMA4, MTHFD2, CTTN, NDUFV2, ALDOA, RRP15, PPP2R1A, NT5DC2, NONO, YARS2, ESYT1, COX5A, PDIA4, NDUFAB1, SPTAN1, SEC61B, UQCRB, RRS1, ME3, COPA, AIMP2, COX7A2L, WASL, NME1, TES, CDC5L, SORD, UTP20, UBR4, CISD3, MCU, GATD3, RPL35, DYNC1I2, GSR, ARCN1, BASP1, RPS24, KHSRP, TUBA4A, S100A1, KLC4, TXN, ARPC3, IGF2R, VARS2, RPN1, PHGDH, UTRN, EIF2S3, ACACA, ELAVL1, HMGB1, RPL11, NADK2, AASS, PDK3, LDHD, KEAP1, TBL3, CLPX, EEA1, AP1B1, MRPS9, SLC25A5, AK4, IDI1, SRSF9, NDUFS1, GLS, PRXL2A, ACTN1, ILF3, RSU1, ANXA11, EIF4G2, ALDH1A1, NLN, KIF5B, HNRNPF, SERBP1, EPS8, SCAMP3, HSPE1, MRPL12, PIDD1, AGRN, NIT2, EIF4A1, LGALS9, UGT1A6, ACADM, VILL, EXOSC4, EIF3E, HNRNPH3, RALY, PAPSS1, PYCR1, CS, ATAD3A, CCAR2, CTSD, DDX5, RPS27L, EPHX2, SYNCRIP, RPL17, CFL1, ADD1, ANXA2, CALR, PGD, HDLBP, VDAC1, SRSF5, SCARA5, ILF2, FTSJ3, PAICS, HSPA1B, LDHB, HSP90AA1, GRPEL1, HNRNPR, SNX5, MAP4, CKAP5, DHX9, MYH2, VWA5A, HSP90AB1, MPHOSPH10, ACAD8, RSL1D1, QARS1, RPL19, NARS1, HNRNPK, SUPT16H, ITGA6, UBA52, NPM1, CYFIP2, MDH2, TUBB4B, CPSF7, FDPS, ACADL, CAT, KPNB1, HNRNPH2, HSDL2, EIF3G, VWA8, RUVBL2, RING1, OGDH, SCAMP1, ACTR3, RPS7, BCKDHB, MRPL38, AP1G1, TNPO1, SEPTIN11, EIF4B, MT-CO2, ABCC4, PTMA, PARK7, TSLIG3A, SLC25A6, EIF2B2, H2AJ, MCCC2, PPL, RPLP0, NDUFV3, PPIA, NME2, ALDH5A1, MACROH2A1, RACK1, DCTN1, RPS27A, AIMP1, VIM, MAP1B, DDB1, MYL3, CYB5B, HSPA8, EIF3D, PAWR, ATP6V1G1, OSTC, IGF2BP3, MCCC1, THYN1, EIF3B, EIF3I, PRDX6, TUBB2B, SAFB, KARS1, PODN, RPS9, PSMD9, PGK1, RPS23, RAN, DLD, MVP, CAVIN1, ACAT2, NGLY1, YWHAH, LUZP1, SEPTIN2, STX7, ALDH3A2, CRYZ, PSMD1, LAP3, AK2, LACTB2, DHRS9, ACSM3, CORO1B, PFKL, LMO7, RPL6, MYO7B, FRMD4A, HIP1R, DAD1, NDUFA5, RRBP1, CAPZA1, KYAT3, EBNA1BP2, RAB1A, CAD, OARD1, DAZAP1, ALDH2, PURA, RAB3D, SPTBN1, PCCB, EDC4, ACSL1, PPIB, HNRNPC, TUBA1B, GNB4, TSFM, PC, SNRNP70, TPM4, COX4I1, MYH13, EPPK1, H1-0, GFM1, SUCLA2, HNRNPA2B1, ANXA7, SLC37A4, SHMT2, IGF2BP2, SIK3, TIA1, MYH9, NLE1, NSUN5, MYH14, OXCT1, CKAP4, FLNC, ARPC2, API5, BICD2, RBM14, CRYAB, BCAM, HGS, CALD1, TFRC, NCCRP1, ACP1, ZC3H18, RPL35A, TPM3, TLN2, RPS4X, UQCRC1, ITPR3, EEF1A2, PEBP1, ALDH1L2, CAPRIN1, ACADS, PFKFB2, SNRPD3, PKM, UTP3, PCCA, CASK, SBDS, PURB, HNRNPA1, TYRP1, FBLL1, PRMT1, DECR1, GRID2, CLTC, LAMA5, FERMT2, RPS10, SRSF2, RPL29, DR1, RPL22, CTNNA1, S100A10, BZW2, PTBP3, EHD1, AP2M1, NACA, KTN1, RPL14, RBM47, ESD, GLUD1, AKR1A1, ALDH9A1, COXFA4, RDH8, GNAI3, GNB1, CSRP1, ANXA4, RAC3, LIN7C, RPS15A, MBOAT7, HADHB, DPYSL2, H2AC6, KIF5C, LOXL2, DBT, PWP2, RDX, TJP2, ACTG1, CCT6A, NDUFV1, RTN3, S100A4, TCP1, FUBP1, PKP2, RTCA, HMGN1, MIA2, DES, NMT1, UBAP2L, ARPC1B, OSBPL9, RARS1, TGM1, PSMC5, CCT4, RPS28, RBM28, KDM1A, CCT3, DLST, SNRNP200, ACTN4, GSDMA, MAP3K14, PCYOX1, SF3A3, STAT3, RPL13, CPT1A, COQ9, HIBCH, RNH1, NDUFS2, GIPC2, GRHPR, SKIC8, AGFG1, RAB2A, ACBD3, HOGA1, BPHL, NOP14, SRSF10, ERH, DHCR7, ACSM2B, MOV10, CABLES1, RUVBL1, FSCN1, DDX24, ANXA1, HSD17B8, PRDX3, PITRM1, PDHX, SNX2, CTNNB1, EIF4A3, RPL37A, PSMA6, PABPC1, AHCY, MDH1, MSN, TPPP3, P4HB, METAP1, RPS25, SF3A2, MSI2, KPLCE, SLC25A13, RPS11, CACYBP, FKBP1A, RPL36A, YWHAG, NDUFS4, ABLIM1, PGAM5, HDAC6, ALDH7A1, GLB1, DYNLL1, YBX1, WDR46, GPT2, KHDRBS1, FLNB, RRP12, CLPP, ZNF326, PTCD3, GPD2, LMNB2, PDIA3, STAT1, DDX39A, AP2A2, SNX12, PPP1CB, CPT2, RPS3A, ACOX2, HSPA4, PSPC1, SSR3, FDXR, DNAJA3, PACSIN2, ACSS3, HSPA6, HSD17B4, TTLL4, LYAR, MYEF2, DYNC1H1, PDHB, SUCLG2, AIFM1, PALM2AKAP2, SUB1, EIF4G1, HNRNPL, ECH1, FAM162A, TST, UBA1, HNRNPH1, TPR, FH, TLCD2, GCDH, RPL13A, RAB6B, UFC1, SUCLG1, TNS1, SNX1, RARS2, CORO2A, ALDH4A1, RAP1A, MYL6, SEPTIN7, IPO5, SF3A1, PNPT1, EIF5A, AGPS, RBM3, ATP5F1C, GOT2, MRPS22, EIF5B, NUCLEOLIN, ATP1A1, PECR, WASHC5, FABP3, UPF1, RPL12, CCT8, MRPL47, PKP4, ETFDH, NDUFA10, NOP2, RPS3, NCOA5, CNN2, NES, MRPS35, VCL, NUDC, DLAT, MTDH, RBM27, PNN, RPSA, ACTC1, CDV3, SRSF7, DKC1, PA2G4, RIDA, HSPA5, LANCL1, ATP5F1B, AFG3L2, ALYREF, TTC19, GOT1, NDUFB11, RPL30, DNM2, RBM4, FUBP3, CAPG, TUFM, CRACD, IDH3G, COPB2, FXR1, NOLC1, RPL34, DSG1, MAGOH, HIBADH, MIPEP, ACAT1, DARS1, PPAN, CLIC1, HSPD1, PEG10, ITGB4, LRRC59, KIF23, RTN4, ELAC2, CCDC86, MT-ND4, TAGLN, U2AF2, RANBP1, EIF6, RINT1, SAP18, PDLIM7, RPL23, TCOF1, ATP1B1, ADD3, ECHS1, MYO1C, CCT2, GNG12, DMD, COX5B, ALDH6A1, RPL27, TMEM33, POF1B, WDR75, YBX3, RPS8, FKBP11, AP3M1, ACOT9, ATP5F1A, ACTR1A, MTIF2, ARPC5L, UTP14A, COPG1, RPS6, ESYT2, ACADSB, UQCRC2, HNRNPU, CLIC4, IDH3A, EPRS1, FBL, NAP1L1, CAP1, LMNB1, SF3B3, LPP, LUC7L3, ADRM1, DDAH1, IP6K3, ATIC, GCAT, ANXA13, MT-ATP8, ERLIN2, SLC25A24, CCT5, SEC16A, PYCR3, PMPCA

Column: ppat.1013615.s011.xlsx-Supplementary_Tab2-Unnamed_15
Genes (996): H2AC6, CARS2, MBOAT7, KARS1, COX6C, HNRNPR, NDUFS2, CLPP, ALDH18A1, PRXL2A, RACK1, ITGB1, NMT1, AK3, ATP2B4, ACTA1, MOV10, RHOA, CHMP4B, HADHB, RBM39, NUMA1, REXO4, RPS27A, CKAP4, CBX3, CTSD, EIF3H, YTHDF3, TPM1, CRYZ, EPS8, GRPEL1, FKBP1A, ACADM, PDCD6, OXCT1, TRNT1, SLC25A12, TUBB2B, IPO5, IVD, CSRP1, EZR, PICALM, VDAC2, PDCD11, TRAP1, LONP1, SYNM, GFM1, DDX24, RPS23, ALDH3A2, AGPS, EIF3E, NPM1, CHTOP, PSMA4, NDUFS8, RAC3, EIF4H, ABCC3, TOP1, FAM120A, ALDH2, TENM1, NOP56, CAPRIN1, HARS2, KLC4, SRSF3, DYNC1H1, ATP5F1A, NSFL1C, SEC22B, GFPT1, SF3A2, NONO, NAT10, PDK3, PMPCA, ADK, SERPINH1, RPL6, ANXA4, KDM1A, PPL, HSD17B8, CLPX, PBXIP1, ZC3H18, ST13, ARPC3, CHCHD3, CPT1A, TCOF1, SND1, TMOD3, RPS17, AQP1, HIP1R, MTHFD1, RBM14, CYC1, IDH3G, TUBA1B, PHB2, MYH9, H3-3A, RPS3A, SKIC8, TES, NOP2, TUFM, HNRNPA2B1, KYAT3, VDAC3, RBM4, EIF3B, YWHAE, LAD1, RAB2A, EIF3G, EIF3A, PSMD9, HNRNPF, RPL35A, ARF6, DSP, GATD3, YWHAG, EHHADH, CCAR2, THYN1, TAGLN2, PIDD1, TARS2, FAM162A, ALYREF, RTCB, SEC61B, HSD17B10, GDI2, PPIF, CAPG, DYNLL2, SEPTIN11, NHERF1, DCTN2, HNRNPL, TFRC, LAP3, RRP15, ACAD8, MRPL47, GPD2, PDLIM5, DDOST, TRIM28, KIF5B, PGAM2, SCFD1, XPO1, ARPC2, ELMO2, BZW2, PSIP1, RPL7, CORO1B, KDELR1, GTPBP4, H2AC12, STOML2, CS, UGT1A6, EIF4A3, CCT4, RALY, MYBBP1A, DAZAP1, RBM3, ESYT1, SSH1, SET, RPS25, FLNB, ERLIN2, NDUFV3, EPRS1, COXFA4, SNRPD3, PWP2, SRSF10, MTIF2, LUC7L3, RPS10, LGALS3, POLDIP2, PRDX3, BCAP31, ANXA13, ACSS3, RPS27L, MTDH, RUVBL2, FKBP11, GLRX5, PDHA1, TMEM33, MT-CO2, VCP, PEG10, AP3M1, PFKL, PDZK1, MATR3, UTRN, MACROH2A1, JUP, CAD, SSR3, KHDRBS1, CPT2, MVP, S100A4, RPN1, TCP1, DST, TUBB4B, COQ9, TPM3, MYO1C, NAP1L1, FARP1, NNT, MCCC1, RRS1, CTNND1, SPTBN1, PPIB, PDIA3, CANX, GCDH, PDLIM1, DARS1, EIF4A1, CCT5, SFPQ, SNX1, EPS8L2, YBX3, RTRAF, EBNA1BP2, EMC3, RPL34, ESRP1, G3BP1, HSD17B4, DPYSL2, SHMT2, KTN1, IFIT5, AP2B1, RRP12, SUMO2, NOLC1, CLIC4, TPR, MTCH2, TBL2, TIA1, CKAP5, GARS1, IARS2, PTBP1, ACP1, ACOX1, ETFB, DDIAS, HNRNPD, LUZP1, API5, STX7, ITPR3, RPL36A, FBL, DDO, ADRM1, SDHB, AHNAK2, TPI1, AP2A2, SOD2, RPL28, MYH2, RPL30, PTBP3, DDX1, RARS1, RPL32, PGD, HIBCH, ARPC1B, ANXA7, LMNA, MRPL38, MT-ND4, AGRN, RPS14, U2AF2, ADD1, RIDA, SNRNP70, MYH14, EIF3I, S100A6, FUBP3, ECI2, RAB6B, MT-CO3, ABCC4, EPHX1, PDLIM7, BCKDHA, PKP4, BCKDK, HMGB2, DDX21, USO1, ALDOB, COPA, SCAMP3, TOP2B, RBM27, PCK2, SUCLG1, HOGA1, H1-10, CRACD, ACSM3, YWHAH, FDXR, SRP72, EEF2, ACOX2, ACAA2, RPS2, HSPA9, COX4I1, EEF1G, RPL18A, HNRNPH3, FUBP1, CNBP, IDH2, CRAT, MAGOH, TMED2, WDR82, MYH7, DCX, DHX9, ENO1, FLNC, ACTN4, GAPDH, SNRPB, NLN, DMXL1, RNPEP, TFAM, PKM, RPL13A, CNOT1, MRPS22, CYB5R3, CISD3, RPS20, PDIA4, SURF4, RPL24, HSPA1B, MAP4, RBMXL1, LDHB, ATP5IF1, NOP58, MYO6, IDH3A, UTP14A, DDX27, DBNL, SRSF9, RPL23, LANCL1, ATP6V1A, SAP18, CRYAB, PODN, RSL1D1, DNM2, DDX17, DDX5, RPS15A, HNRNPDL, DDX6, ACACA, CMPK1, TIMM44, TXN, CASK, NUCLEOLIN, HADH, ALDH1A1, PTCD3, FLNA, RPL8, EIF4EBP1, PYGM, ZNF207, MIA2, TST, UBR4, GOPC, PMPCB, TARDBP, SLC25A3, CRIP2, NLE1, MDH2, LPP, RINT1, HSDL2, MT-ATP6, MTRFR, AIMP1, PA2G4, ACSM2B, HDLBP, QDPR, HNRNPK, DMD, KPLCE, SRSF5, MYOF, RPL14, EXOSC4, UFC1, EEF1A1, MCM3, GOT2, ACTR3, ALDH1L2, NDRG1, PACSIN2, MRPL12, FASN, PEBP1, FLOT1, SLC25A24, S100A10, MDH1, HSPA8, UQCRC1, GLS, RBM47, IGF2BP3, AARS2, FERMT2, KHSRP, MYO7B, COPG1, AFG3L2, GPT2, CYFIP2, RPN2, NME2, VIL1, SNRNP200, CAVIN1, ATP1A1, RPS7, DYNLL1, PHB1, SF3A1, ETFDH, HK1, SLC25A5, HNRNPU, AASS, ACTR1A, DLD, CACYBP, ACSF2, VWA5A, CAST, TIAL1, RPS24, TAGLN, GSR, MAP1B, HMGB1, COX5B, IMMT, VIM, ACAT2, CCT7, SCARA5, NDUFV2, CAT, RBPMS, SLC37A4, RPL17, DDAH1, NDUFA5, FSCN1, UQCRC2, HNRNPM, NDUFS1, DDB1, RPL27A, GNL3, TRA2B, VILL, CAPZA1, LGALS9, UTP3, RAB11B, ZNF326, IQGAP1, PAWR, GSTP1, RPL15, ACADSB, KIF5C, EEF1D, MT-ATP8, MYLK, RPLP0, YWHAB, GLUD1, HSPA6, ALDH4A1, EIF2S1, OSTC, GSTO1, WDR46, EIF4G1, PIK3AP1, RAB1A, KRT10, HSP90AA1, DCTN1, CDC5L, MYL3, EPPK1, TUBA1A, OAT, DLAT, SEC16A, MCCC2, HSPB1, PHLDB2, LMO7, TTLL4, SBDS, RPS9, RPL7A, FABP3, FARSB, ALDH6A1, IGF2BP2, HGS, ECH1, PECR, RPL31, CNDP2, BRAF, RETSAT, H1-2, CLIC1, TLN2, EIF5A, ITGA6, ACSL1, NDUFA10, UQCRB, ARHGDIA, COPS5, RPS5, ATAD3A, NIPSNAP1, TXNDC17, KEAP1, DDX3X, RER1, HNRNPH2, DNAJA3, H1-3, CLTC, DES, PSMC5, MINK1, AGFG1, FRMD4A, AP2M1, ACACB, SRSF7, PPP1CB, DYNC1I2, VCL, ANXA11, S100A1, RAN, ACBD3, PC, COX7A2L, NDUFAB1, LOXL2, YWHAQ, IP6K3, PABPC4, LAMA5, MAGI3, ACO2, GOT1, CYB5B, RBM28, ACAD9, NDUFAF7, SDHA, CTNNA1, AKR1A1, CNN2, SORBS2, RPL18, MPHOSPH10, TUBA4A, ECHS1, CALD1, ALDH5A1, RDH8, ANXA8, LDHD, TPD52, DHRS9, LMNB1, VWA8, SNX5, PCCB, HNRNPAB, TBL3, HSPG2, MSI2, SAMM50, TJP2, PES1, DBT, RPLP2, RAB5A, FKBP8, ETFA, PURA, ITGB4, RPL12, TLCD2, NOC2L, EWSR1, TUBB, RTN4, DHRS1, MYL6, PYCR2, LGALS1, GCAT, BASP1, MTX2, LETM1, RAB10, SEPTIN7, YWHAZ, SUCLG2, RPS3, CORO2A, RPL27, ATP6V1E1, RPS6, MRPS23, RAP1A, HMGN2, TMSB10, ESD, ARCN1, ELAVL1, PPAN, PALM2AKAP2, HSP90AB1, SUB1, MYO5C, DDX18, MSN, RPL19, RANBP1, STAT1, ABAT, PCCA, LARP1, ACADS, SEPTIN2, SF3A3, MYADM, XPO5, RPL9, SORD, DAD1, PGK1, RPL37A, ATP2A2, MYL12A, RPS12, FDPS, BCKDHB, ACTN1, EIF2AK2, RRP1, AHNAK, CDV3, MRPS9, CGNL1, WDR75, CTTN, HMGCL, SRSF1, ADAR, IDH1, RARS2, MRPS35, SYNCRIP, ACTB, ALDH9A1, LIMA1, THBS1, NDUFB11, ATP5PB, LDHA, PCMT1, PABPC1, HNRNPUL2, MTPN, APEX1, GNB2, RRBP1, ALDH7A1, ANXA2, ALDOA, SF3B3, GRID2, MIPEP, PDHB, UFM1, VDAC1, PARK7, NDUFB10, SLC25A13, ACADVL, OXSM, OGDH, NARS1, NDUFV1, RPL11, EIF4G2, MRPS2, MTHFD2, LRRC59, RPS18, ACAT1, TNPO1, RPS4X, GNL2, MCU, PRMT1, CEP192, RPL10L, AHCY, RPL35, EIF6, DNM3, CTNNB1, BPHL, GNG12, RO60, CCT3, QARS1, DKC1, FTSJ3, HSP90B1, HADHA, UPF1, SRSF2, KPNB1, NES, RPS11, EEA1, PPP2R1A, S100A2, ANXA6, DDX39B, UBA1, RPL36, ILF3, EIF3F, DLST, PSPC1, EHD1, ATP5F1C, RPS13, RPL21, EDC4, ERH, ATP5PD, RPS28, ATP5F1B, HNRNPC, RPL29, HIBADH, SAFB, BDH1, ILF2, HNRNPA3, EIF5B, RDX, PLEC, RUVBL1, NAXD, C1QBP, H1-0, LIN7C, WDR1, WDR36, NADK2, TPPP3, GIPC2, ACO1, PPP1R12A, AK4, GALK1, DAO, ANXA1, ACLY, FAABTP, HNRNPA1, RPL4, RPSA, EIF3D, RPL3, ILK, NACA, NIPSNAP2, RPL13, EIF4B, IARS1, CFL2, TAF15, ADD3, GNAI3, COPB2, PDHX, WDR3, HSPE1, SURF6, PGAM5, PRPF8, STAT3, AP1G1, NDUFS4, ATP5PO, CALM3, CCDC86, GRHPR, CCT8, FXR1, PAPSS1, AP3B1, IDI1, CCT2, FLOT2, PHGDH, VARS1, EPHX2, SSB, UBAP2L, NIFK, RPS26, YBX1, MYEF2, LACTB2, CDC42, EIF2S3, NGLY1, AIFM1, FARSA, RPS19, AIMP2, EIF3L, TYRP1, ABHD11, ACADL, NIT2, PCBP1, CCT6A, PITRM1, SUCLA2, SERBP1, PDCD6IP, SAR1B, AK2, NAP1L4, PSMA6, RNH1, RPS8, MCAT, PARP1, LYAR, FH, ATIC, CPSF6, PYCR3, PCBP2, DHCR7, COPB1, SNX2, PRDX1, BCAT2, COL4A1, MGST3, TSLIG3A, LASP1, ABCB7, ARPC5, NDUFS3, AGXT2, FBLL1, PCYOX1, RSU1, GLB1, UQCRFS1, TLN1, ME2, PKP2, HNRNPH1, SRSF6, RPL5, ACTR2, GCLM, RPL10A, PPIA, MTHFD1L, RPL22, WASHC5, CFL1, TKFC, RPF2, HSPD1, PRDX4, TNS1, ARPC5L, ACOT9, PRDX2, HSPA5, NUDC, S100A5, FUS, OLA1, PALMD, KIF23, TKT, SPTAN1, EEF1A2, STT3A, SLC25A6, RTCA, EEF1B2, STT3B, LRPPRC, TSFM, SNRPD2, HMGN1, TMED10, DECR1, PRDX6, PURB, CLTA, COX5A, CPSF7, HSPA4

Column: ppat.1013615.s011.xlsx-Supplementary_Tab2-Unnamed_28
Genes (47): ACACA, PIDD1, HSPE1, ALDH18A1, HSPB1, GOT2, HNRNPK, ACADM, SDHA, EZR, ALDOB, ANXA1, LMNB1, LRPPRC, RACK1, ALDH4A1, MCCC2, HNRNPA3, RNH1, PCCB, MCCC1, NONO, ACO2, SRSF1, TUFM, PC, IDH2, MDH2, HSPA8, ATP5F1A, S100A4, PRDX3, HNRNPC, PRXL2A, ETFB, CS, RPSA, PPIA, PCCA, GLUD1, ATP5F1B, RBMXL1, MSN, ACSF2, EEF1A2, ANXA2, TUBB

Column: ppat.1013615.s011.xlsx-Supplementary_Tab2-Unnamed_33
Genes (517): ANXA6, H1-2, SDHA, NHERF1, EWSR1, PRDX2, UQCRFS1, RPS11, TKT, ABLIM1, ARCN1, DDX5, OXCT1, KRT19, CDC50A, CHTOP, LRRC59, UAP1L1, TRIM28, PCCA, TES, HSPA9, HMGN1, RPS8, RPL7A, ARHGDIA, ALDH4A1, DLAT, STMN1, ARF4, PC, PSME1, ACTN4, ROCK2, USO1, RPS28, COL4A1, AARS1, EEF1B2, COQ9, MT-CO2, UBE2Z, ABAT, AASS, ACADSB, FUS, ACTG1, MMUT, EZR, ACADVL, AP1G1, HNRNPF, YWHAQ, DHX9, ENO1, KRT8, SF3A2, HNRNPDL, HNRNPR, TPM1, HSPD1, ALDH6A1, MAP7, CMPK1, MYL6, SF3B6, NDUFS4, GLUD1, NPM3, SPATA20, ALDH7A1, TPM3, PABPC1, HSPA5, NONO, TFRC, PDZK1, FLNB, ATAD3A, FH, LAP3, SLC33A1, PABPC4, ACO2, GPT2, PRPF8, DSP, TUBB, RRS1, AIFM1, HNRNPAB, DTD1, EIF4A2, ALDH3A2, SIRT5, ACAD9, VAPA, EPB41L2, SNX1, SUCLG2, MDH2, KIF5B, EEF1G, LRPPRC, GSTA1, TAGLN, MRPL19, CEP192, MYO6, MTHFD1, PSMD2, MCM6, ADK, LGALS1, ATP6V1A, AP2B1, LTA4H, PYCR1, KRT7, POR, SDHAF2, SEPTIN7, PCBP3, PRXL2A, ATP5F1A, MDH1, OGDH, RPL11, RAB42, TAGLN2, AHCY, HNRNPU, HADHB, KRT18, NUP205, ETHE1, EIF4H, DECR1, IMMT, PKM, USP5, RPL3, SARNP, COPA, HNRNPH3, TJP3, CAT, PEX14, SYNCRIP, ATXN2, STOML2, ECI2, H3C1, SPCS2, DHFR, INF2, MAPRE1, TRAP1, HUWE1, XPO1, CCT2, HSPE1, RAB10, ATP5F1B, SLC25A5, NDUFS3, ACADM, FKBP5, RPL24, EHHADH, TIMM50, VIM, AGPS, PRDX3, DSTN, PLEKHF2, HSDL2, SSBP1, HSP90AB1, EEF1A2, ALDOA, TTC19, MCCC2, UBR4, LPCAT1, OPA1, ETFB, HSPA8, MAP3K14, EIF4EBP1, LSM12, RPL28, RPL23A, RPS19, RNH1, NOLC1, DDX1, NNT, SEC16A, RBM3, ABCB6, GOT2, ACTR3B, COL4A2, RPL13, ACP6, PPIA, RARS1, ACAA2, CHCHD3, HNRNPL, FDX1, PPP1R12A, LGALS3, SEPTIN11, METAP1, ECHS1, PEG10, ALDH2, CS, NDUFA7, S100A6, RPS25, FDXR, PDHX, MCAT, WDR1, PDAP1, MAD1L1, RPL6, PHGDH, NDRG1, CARHSP1, PABPN1, CAP1, RAPGEF1, SERPINH1, MTHFD1L, AK2, ACAT1, LYAR, NPM1, SLC25A3, KIAA1217, RAB1A, KPNB1, CKAP4, CALR, HSPA6, LAD1, LDHB, RPS5, ASPH, EIF3H, ANXA5, RANBP2, DLST, API5, RPS4X, TCOF1, RPS2, TLN1, HMGB1, TRMT61B, ATP5F1C, PRKCSH, RPL4, S100A2, DENR, ATAD1, CRAT, GAPDH, KHSRP, ANXA8, PRPS1, CPS1, FAABTP, APOB, LZTFL1, HIBADH, SERPINI1, CNBP, VDAC2, TUBB4A, HSP90AA1, ANXA1, HADHA, GATM, FAM91A1, ELAC2, ALDOB, RPL30, SFPQ, P4HB, ETFA, SURF6, PCBP1, H1-3, SSB, DYNC1LI2, SEPTIN9, ITPRIP, HARS1, MVP, DPYSL2, TXN, VARS2, EEF2, YWHAZ, PMPCA, PEPD, PEX6, PRDX1, PPIF, JPT2, RPS10, CARM1, PITRM1, LSR, NLRX1, LMNA, RPL22, NDUFA5, DLD, SFN, SRSF3, CLIC1, NUP214, CECR2, LMNB1, EEF1A1, COX5B, OXA1L, EPRS1, G3BP1, ATL3, CCT8, SEC23A, PDHB, SERBP1, HNRNPK, PGK1, PRDX4, SLC25A6, GPD1L, ILF2, EIF4A3, HNRNPM, FUBP1, SNRPE, MRPS26, PSMA3, FASN, MARCKSL1, RPL27, LARP7, MCM3, PDIA3, CLPX, AGFG1, EIF4B, UQCRC2, RPL34, FSCN1, TXNDC11, EIF4EBP2, EPPK1, VAPB, LASP1, TSFM, MAP4, GDI2, PRDX6, H1-0, IDH1, LETM1, SUCLA2, RBX1, ABCF1, PAWR, ATP6V1H, SNRPD2, YWHAE, TMPO, MACROH2A1, DARS1, H2AJ, DYNLL1, VIL1, ALDH1A1, SND1, SNRPN, AARS2, PHB1, NOA1, HSD17B10, COPB2, LARS1, ILF3, ACTC1, DDX39A, CFL1, MIPEP, EIF2S1, CDV3, UBA52, RAN, KLC4, FDPS, RPSA, DBT, HMGCL, PCK2, ACADL, MYH9, NDUFS1, PEBP1, SOD2, TOR1AIP1, SRSF2, RACK1, RPL35A, HSPA4, ATP5PB, RRP1, FLNA, VWA8, RPL29, DNAJA2, TPI1, RANBP1, KTN1, PHB2, PTBP1, PCCB, NME3, NME1, ERH, CLASP1, TUBB2B, HADH, RRBP1, FARP1, PLEC, YWHAG, PHLDB1, BTF3, BCAP31, EIF5A2, DYNC1I2, MYBBP1A, FABP3, PECR, VCP, ALDH9A1, HNRNPA1, GLS, NUMA1, LMF2, NUCLEOLIN, YWHAH, ANXA2, RPS3A, COA3, GOLGA2, FAM120A, EIF4G1, SUPV3L1, IDH3A, IDH2, ALDH18A1, CALD1, SLC25A11, ADRM1, SF3A3, NDUFB9, HSD17B4, CLTC, LMO7, VCL, YTHDF1, NUP188, RPL18A, YWHAB, RBM15, LONP2, ATP5PO, NDUFV3, PTCD3, CCT4, ANKRD17, ABCD3, TUFM, ANP32A, BPHL, RSL1D1, ALDH1L2, NUDC, HSPB1, ACACA, DNAJA1, HNRNPH2, MYADM, MATR3, HNRNPA2B1, SORD, YBX1, STRAP, HNRNPC, VAMP3, KPLCE, RPS27L, XPO5, RPS3, EEF1D, CCDC85A, RPL36A

Column: ppat.1013615.s011.xlsx-Supplementary_Tab2-Unnamed_45
Genes (923): NDUFS3, CDK1, CLPP, ILF2, ALDH1A1, SAFB2, SPG7, ANXA2, AK2, VWA8, TPMT, PSMA6, U2SURP, HAX1, PRDX2, RAB13, NIPSNAP3A, MYADM, TSTD1, TUBB, MIX23, MTHFD1L, MRPL38, FMO3, ANXA6, ECH1, IDI1, SERPINH1, LGALS1, FUBP1, LMNA, ISOC2, HMGN2, VAPB, ATAD1, DLST, SFPQ, MRPS17, NDUFV3, SEC23B, MRPL46, HNRNPF, SDHB, FUS, OXA1L, AP1G1, VARS2, YWHAE, APIP, CLPX, ATP6V1A, RPS2, FRMD4A, PSMA3, FSCN1, ALDOB, ACAA2, COPG1, DECR2, AFG3L2, RPA1, FAM162A, MAP1B, POR, YARS1, RPL35A, RPS11, BCKDHA, VIL1, COX5B, TIMM44, DHX30, DDX5, PHGDH, HMGB1, RPL15, ADH5, FADS1, MCU, NDUFV1, GRSF1, NDUFB5, RPL3, RPN2, FH, TNPO2, ABCD3, ESYT1, PFKL, EEF1E1, SSR4, TUBB2B, MCCC2, API5, NDUFB9, ALDH2, RPL10, LGALS3, RNPEP, GHITM, SAP18, NGLY1, DTD1, NID2, MVP, TSLIG3A, PNP, MRPL12, MYH9, ACTR3, H1-3, H1-10, RPS3, MTPAP, RPS17, ATP5PO, DDX1, PTCD3, RALY, HSPA4, CS, RPS25, PFDN1, SNRPN, PPIA, MRPS23, ACADSB, MTPN, CANX, ADK, RNH1, PODN, KYAT3, CCT8, NUCLEOLIN, ELOC, EEF1G, RUVBL1, TMPO, FLNB, NNT, ACAD11, ALDH1L2, COPB2, COL4A1, MCM3, NSUN2, SNRPD3, PCNA, ECI1, AP1B1, HNRNPL, PSMA4, ACSM3, NUP210, PDIA6, METTL26, PTBP1, CAPRIN1, CAPNS1, COX7A2L, VCL, MTHFD1, UQCRC1, SUOX, CSRP1, HOGA1, TARDBP, G3BP1, NUBPL, XPNPEP3, EIF4EBP2, PYCR2, NUP205, C1QBP, H2AC25, DYNC1H1, ABAT, MCM2, TPM3, TPR, XPO1, ADSL, SRRM2, MTCH2, NDUFB4, CDKN2AIP, SUGCT, GNB3, OLA1, CTNNA1, RRS1, CCDC85A, NDUFA10, HSP90AB1, CNDP2, ANXA4, GCDH, SLC25A5, FXN, ACTR8, ATP5F1E, NDUFS6, MSN, EIF3E, HIBADH, ACOT13, IARS1, ACOX1, ATXN2, CLPB, ACOX2, DHRS4, ABHD11, ACAT2, CCT4, HIBCH, NPM1, ATP1A1, ACO2, NARS2, HSPE1, FDXR, HTRA2, ESD, CCT6B, DARS1, COX5A, TRAP1, RPL18A, SET, AQP1, SEC61B, RTN4IP1, PRKCSH, PPA2, SEC61A1, ALDOA, TOP2B, SRSF5, RPL24, TLN1, GNB2, NDUFA7, YTHDF1, LARS1, RPSA, TKT, PPM1G, ANXA7, OPA1, PRODH2, MAP3K14, ANP32B, EIF2S3, TPT1, BPHL, TIMM21, NDUFA13, DNPEP, CHTOP, ATP5F1B, HSP90B1, ST13, CSE1L, RPLP2, SFN, CRYZ, NUP93, RPL19, CNBP, POLDIP2, PC, KRT7, PEX6, IMMT, CALD1, SPTBN5, LTA4H, GFPT1, ACTN4, PHB2, COMT, PMPCA, NOP58, FOXRED1, RPS19, HNRNPA1, SLC25A22, LSS, ATP5F1A, AP2B1, ALYREF, TIMM50, IDH1, TUBB4A, LRPPRC, ECHS1, COPS4, HSD17B8, RPS12, PSMD4, RAB2A, NOP56, NDUFA9, LETM1, MTHFD2, SARS1, ETFB, PDIA4, RPL27, NIT2, SNRPD2, HSPA9, ISG15, ALDH9A1, PABPC1, HELZ2, CALM3, NUP35, MT-ATP6, PARK7, TENM1, RPL37A, RRBP1, SORD, SYNCRIP, MYL6, YWHAB, MRPL19, RPL12, AIP, FASTKD2, CBR3, SEPTIN7, EIF4A3, H2AJ, FABP3, HSPA8, FKBP4, REXO2, ALDH7A1, MRPS26, SDHA, UQCRB, ANXA8, DAD1, SERPINI1, XPO5, OAT, PITRM1, CLIC1, RPS27L, TRA2B, METAP1, DHFR, MRPS9, SLC25A13, SRSF1, ACLY, PEBP1, TWF1, RPL28, MTARC2, SUCLG2, RARS1, KRT19, CLTC, ACY1, EIF3A, APOB, DDX3X, ACADL, RAE1, RBM39, ARF4, CDC5L, PLEC, MAGOH, EIF3H, CBX3, RPS6, SKP1, RBM15, PGK1, RPE, KHSRP, SLIRP, H3C1, PRDX1, CFL1, PCBP1, CPOX, IDH3G, GOT1, EZR, HSPB1, ELAC2, PFKP, JPT2, CDC37, MRPS6, SOD2, FDPS, GOT2, TSFM, UQCRC2, RPL4, RPL11, PGAM5, HNRNPH1, ACADM, AIMP1, TAF15, RANBP1, PDIA3, ENO1, SQOR, HSPD1, PPIB, MAP4, SPATA20, TXNDC17, TXNDC11, NARS1, ASNS, SLC25A3, SNX5, CKB, EIF2S1, FECH, OXLD1, DPYSL2, ATP5PF, MRPS22, PLS1, PAICS, PDZK1, AHNAK, HSDL2, TENT4B, HNRNPD, ACAA1, OGDH, RPL36A, SNX2, PSMC2, SORBS2, COQ9, AKR1A1, EPRS1, RPL7A, SRPRB, PNPT1, UBA1, VDAC2, DDOST, EFTUD2, TCP1, MAIP1, HNRNPR, H1-0, ATP5PD, RPS3A, RPL8, AKR1B1, ADGB, RPL23, DAP3, SSB, SUN2, BTF3, HDHD3, KRT8, NFU1, SIRT3, VARS1, ACSM2B, EIF5A2, RAB7A, PRMT1, PAWR, PPP1CC, COPZ1, CPS1, DNAJA2, CRAT, MCM7, ALDH4A1, CHCHD2, G6PD, RPL35, ETHE1, SURF6, CALR, SF3B3, CYC1, GMPS, GSTO1, HSP90AA1, RBM3, CHCHD3, RPL7, NDUFS7, NDUFS1, AGPS, FKBP5, SNRPE, ACOT9, SNRPA, ATP5PB, GSTA1, HNRNPA3, ACSS3, DARS2, RHOC, VDAC3, RANBP2, FDX1, DDRGK1, ASPH, HSD17B4, GPD1L, KTN1, ABCB7, SMC4, ETF1, RAB14, HSPA6, STRAP, PTGES3, MRRF, RAB39A, LDHA, RPS14, STOML2, ATIC, MDH2, DDX21, OXCT1, RPS15A, NDUFAF7, NME1, YWHAH, RPL9, SRSF2, PPID, CARS2, HADHA, ACACA, CKAP5, RPS16, NDUFS8, RPS8, ALDH18A1, HSD17B10, XRN2, LAP3, SPCS2, MTIF2, RARS2, GDI2, APEX1, ATAD3A, ARF1, RUVBL2, SDHAF2, IFIT3, PFN2, ACAT1, OXSM, MYBBP1A, RBM4B, PDE12, RPL18, PABPC4, SLC25A11, SFXN2, KPNB1, MRPL37, D2HGDH, CAP1, NUMA1, PIN4, VCP, EIF4G1, CNN2, YBX1, SNRNP70, MDH1, EPPK1, SIRT5, AARS2, UBR4, HNRNPM, HNRNPK, S100A2, EIF4B, RPS28, CCT7, RTCB, FLNA, SUCLA2, STAT1, MATR3, SEPTIN9, MRPL11, VPS25, EIF4A2, NDUFA2, YARS2, PDHX, LGALS9, AIFM1, HDHD5, CAPN2, RACK1, CROT, ERH, DNAJA3, NDUFS4, MT-CO2, ATP6V1H, PKM, PRPS1, TRMT10C, TPP2, RPL32, TIMCC, COX4I1, SEC31A, TXNL1, NUP188, NOLC1, NIPSNAP1, PDK3, ATPAF2, FBLL1, MRPL47, DLAT, TAMM41, SHMT2, ELAVL1, PPOX, CYFIP1, RAB1A, NIPSNAP2, DDX39B, LPCAT3, DKC1, VIM, BCKDHB, ATP5F1C, MAT2B, DLD, ANXA1, RPS20, UAP1L1, GFM1, ILF3, TARS2, RPS9, TMEM109, EIF3D, NOA1, GALK1, RPS10, PRDX4, ME2, ITPRIP, AASS, PDAP1, IDH2, TFAM, ABCC3, SMIM12, EHHADH, FDFT1, MARCKSL1, EPHX2, RPL30, SLC33A1, HSPA5, PPP2CB, MRPS5, RPS18, COL4A2, SNRPB2, DSTN, ATP2A3, RDX, MCAT, HNRNPAB, RPL29, BCKDK, BCAT2, NME3, RPL5, PDHB, ALDH3A2, SDSL, TES, HNRNPA2B1, DCTN2, MX2, TRMT61B, MOV10, DNAJA1, LSR, SEC24C, MACROH2A1, MYO6, RPL36, PCCA, GLRX3, GCSH, GOLGA2, LMF2, MFF, UBA52, TPI1, S100A6, NACA, RPL17, ECI2, SERBP1, MICU1, IARS2, DDX19A, SLC30A7, EIF3I, UBLCP1, HNRNPDL, PCCB, KRT18, MMUT, HNRNPH3, UBAP2L, P4HB, RAB8A, EEF1A2, EIF5B, RPS13, LMNB1, KPLCE, ACSF2, RHOA, TAGLN2, PRDX3, NDUFS2, SRSF3, DMAC2L, HNRNPC, RPN1, PRDX6, YWHAQ, RPS5, RSL1D1, HK1, AHCY, RAN, IDH3A, FAABTP, RPL34, NAP1L1, LARS2, TJP1, KIF5B, IQGAP1, GAPDH, GLUD1, CLIC4, HADH, CACYBP, CAT, H1-2, ACTR2, ACTG1, ABCB8, RBX1, TUBA4A, MRPS35, PHB1, CKAP4, DYNLL1, TST, MRPS2, ABCF1, SLC25A6, SND1, CLASP1, VDAC1, EEA1, HAGH, PYCR3, CDC42, RPS4X, LDHB, USO1, DDX17, RAB11B, USP5, LAD1, TUFM, CDV3, COPA, ANXA5, RPL23A, ARHGAP27, FASN, ACADS, PTGR3, NUP155, STIP1, NDUFV2, EEF1A1, ACADVL, KARS1, ACTN1, LONP2, MYOF, NDUFA5, GPT2, YWHAZ, NFS1, PCK2, ETFDH, PSMD11, DHX9, FAR1, CMPK1, RPL6, TPM1, SF3A3, CAST, PA2G4, NONO, CCT2, RPL22, WDR1, FARSA, COA3, STMN1, SF3B2, EPS8L2, ARHGDIA, ABLIM1, HNRNPU, RPLP0, GATC, GLS, EEF1D, PABPN1, PMPCB, ACAD9, RPL27A, CCT5, TXN, TARS1, HADHB, SEPTIN11, PRXL2A, GARS1, PIK3AP1, GPD2, PPP1R12A, ARCN1, ROCK2, ACOT6, RPS26, DBT, YWHAG, FARS2, NDRG1, MIPEP, ATP6V1G2, ETFA, NADK2, GATM, EWSR1, EEF1B2, RBBP7, TOP1, ALDH6A1, AK3, NDUFB11, IDH3B, TAGLN, HMGN1, DECR1, PSAT1, TMEM70, GCAT, AARS1, FBL, PPIF, TCOF1, LASP1, DHRS7B, MCCC1, EIF2S2, DYNC1I2, TTC19, PECR, BCAP31, LONP1, RPL13, MYL12A, SLC25A12, PYCR1, MRPS27, YBX3, MRPS7, RPL21, SPR, LDHD, GSR, PCBP3, PRPF19, NLN, PEPD, PDCD6IP, EEF2
